Paper: PMC9892293
Source: Rummagene, which extracts columns of genes from supplementary tables. Genes are given as human symbols even where the study used another organism, and not in the table's order.

Column: v1.xml-Table_3-Unnamed_7
Genes (36): AEBP1 CCND1 CD55 CITED2 COL3A1 COL5A1 COL5A2 COL6A3 COL8A1 CRLF1 CXCL14 CYTL1 ENG F5 FBLN1 HTRA1 IL11 KLF15 LAMB3 MAP1A MYOC NGF NID2 PROS1 SERPINE1 SERPINE2 SMOC1 TGM2 TIMP1 TIMP3 TNC TNFAIP6 TPPP3 TSPAN2 TXNIP VWA1
